Paper: PMC7506738
Gene lists read by software from the paper's tables and supplementary files (Rummagene). Names were converted to human gene symbols, whatever the organism studied; row order is not kept.

Column: sensors-20-04983.nxml--Sample
Caption: was ranging from 499.43 mg/kg to 8199.07 mg/kg. All measurement values are highlighted in **Table 3**  Total anthocyanin content determined by UHPLC-MWD-UHR-TOF-MS measurementsS1S3S6S7S9S10S11S12S13S14S15S16S17S18S19S20S21S22S23S24S25S26S27S28S29S30S31R1R2R3R4R5R6R7
Genes (21): RPS16, RPS21, CD1A, RPS27, RPS25, RPS20, RPS26, CD1C, CD1D, RPS28, RPS15, FAU, RPS24, RPS18, HTR1E, RPS17, RPS29, RPS19, PSMD1, RPS23, RPS13
